Source: Rummagene, which extracts columns of genes from supplementary tables. Genes are given as human symbols even where the study used another organism, and not in the table's order.

Genes (30): AFF3 ALPK1 ARFGEF3 BAZ2B CAMTA1 CDH4 CEP78 COL22A1 CPQ CTNNA3 DLC1 EYA2 FHIT FOXP1 GARIN1B ITGA9 KCNQ3 LOXHD1 MSI2 PADI2 PEPD PLCB4 RBFOX1 SCML4 SLC45A2 TBC1D22A TMEM132C TMEM132D TMEM178B TUBGCP3
Column: mmr-12-05-6568.nxml--Gene_name
Caption: (Fig. 3B). There were 32 hypermethylated genes shared by paranoid and undifferentiated SCZ data-sets (**Table III**)  Hypermethylation genes shared between paranoid and undifferentiated SCZ samplesEYA2FHITPADI2TMEM178BPLCB4PEPDFAM71F1LINC00487CAMTA1CEP78BAZ2BTMEM132DKIAA1244ITGA9LOC643650AFF3DLC1KCNQ3CTNNA3CDH4RBFOX1FOXP1COL22A1SCML4TBC1D22ATUBGCP3MSI2SLC45A2CPQLOXHD1ALPK1TMEM132C

Paper: PMC4626154
